Gene lists read by software from the paper's tables and supplementary files (Rummagene). Names were converted to human gene symbols, whatever the organism studied; row order is not kept.

Genes (42): ABCB1 ABCG2 ALPL ANPEP BACE2 BCL6 CA1 CDC25B CTSK CXCR2 CXCR4 EDNRA ENPP1 ENPP2 EPHA2 F3 FFAR2 FLT1 FPR1 FPR2 FYN GRK5 HIF1A HSD17B2 JAK3 KDR LRRK2 LYN MME MMP2 PDE4B PHLPP2 PLA2G2A PLK2 RIPK2 SCD SERPINE1 STAT1 TBXAS1 TEK TFPI XBP1
Column: pnfs-29-4-441-supple.pdf-0-PFKFB3

Genes (18): CXCR2 CXCR4 F3 FLT1 HIF1A ICAM1 KDR MMP1 MMP2 MMP3 MMP9 NOS2 PPARG PTGS2 SELE SERPINE1 STAT1 TEK
Column: pnfs-29-4-441-supple.pdf-2-Gene_name

Paper: PMC11699582
